Paper: PMC3573664
Gene lists read by software from the paper's tables and supplementary files (Rummagene). Names were converted to human gene symbols, whatever the organism studied; row order is not kept.

Column: mbo001131456so2.docx-0-Gene_of_interest
Caption: We chose to analyze the expression of a set of 15 cellular mRNAs (see **Table S2**)  Primer sequences used for mRNA gene expression analysis  Table S2, DOCX file, 0.1 MB
Genes (10): CXCL10 IFIH1 IFNB1 IL6 MX1 RIGI STAT1 TLR3 TLR7 TNF
